Paper: PMC10749499 (part 1 of 2)
Source: Rummagene, which extracts columns of genes from supplementary tables. Genes are given as human symbols even where the study used another organism, and not in the table's order.

Column: 13073_2023_1252_MOESM1_ESM.xlsx-Table_S2-Table_S2_List_of_genes_with_pathogenic_variant_frequencies_in_Pan-cancer_compared_to_controls
Caption: in variant call format (VCF) generated by the Pan-cancer Analysis of Whole Genomes (PCAWG) [**1**]  Additional file 1: Table S1. Sample information of the 2,642 PCAWG and 2,504 1KG in this study. Table S2. List of genes with pathogenic variant frequencies in Pan-cancer compared to controls. Table S3. Targeting cancer types for 6 significantly enriched cancer predisposition genes. Table S4. List of genes with pathogenic variant frequencies in single-cancer types compared to controls. Table S5. Functional annotation from GO and KEGG to 103 significantly enriched OMIM genes. Table S6. LOH events in 109 significantly enriched genes across 2,642 PCAWG samples. Table S7. 109 significantly enriched genes in cases with four features. Table S8. Two-hit preference and tissue expression across single-cancer type. Table S9. PAH dependent 220 putative metabolites quantified from the CE-TOFMS measurement
Genes (1222): KMT2D, CAPN5, GAMT, IL11RA, CUBN, HEXA, CARD14, FANCM, MUTYH, DUSP6, WDR36, TG, BLK, ERCC2, MPDZ, RIGI, CNGA1, SLC9A7, PROZ, DARS2, MPZL2, ZNF142, SLC6A4, HNMT, HMGCS2, HBB, MAP3K1, PAPSS2, CBLB, PCDHA3, DSC3, GHRHR, SAR1B, ACD, GPNMB, MCM8, KISS1R, TSPEAR, VPS13C, PTPRB, ZNF644, CAPN3, NEU1, CDH15, ETV4, CPT2, ANKRD30A, AMPD3, EHHADH, CDK10, MAK, PDGFRL, MCCC1, FLG2, CHRNG, TTI2, KRT2, HYOU1, LAMB3, ABCA7, GNE, UROC1, MTNR1B, OMD, SECISBP2, METTL23, IL12B, SPR, EIF2B5, LARS1, ASL, CR2, PPA2, LIMA1, PGAP2, SERPINA3, RGL3, TPH2, DDX41, EPHX2, ITGA7, TELO2, DYSF, XRCC4, SPTB, AGXT, NLRP7, CCDC73, SLC6A5, IL36RN, DHODH, MVK, SPAG1, HFE, WDR35, HMCN1, ALPK3, POLG, LIFR, MSH3, MEF2A, ZNF814, POLH, DOCK6, IRF7, KL, INVS, NBAS, HERC1, APOB, F7, RARS1, NTRK1, KRT75, ZNF620, UGT2B17, IVD, ACADM, FAM111B, CPAP, COL4A3, LCP1, KATNIP, THOC6, SLC6A19, ALB, SGSH, FUT2, RYR1, FFAR4, CD36, SLC12A3, TGM1, SLC22A12, ADSL, UGT1A1, ADAMTSL4, ABCA1, FTCD, TMPRSS6, EPB42, ABCA4, KIAA0586, ANGPTL4, IFIH1, SUGCT, CCDC8, LAMA3, PTCH2, SCN11A, BBS2, APTX, CETP, COLEC11, TMEM63A, ISX, SLC5A2, F11, TEX15, PALLD, MMP1, MYO15A, PYCR1, RAG1, CFAP53, FDXR, SLC29A3, CEP152, POLQ, NR5A1, MAP3K13, BBS10, PTPN13, SH3TC2, UMOD, PLCG1, C8B, MARS2, PIGC, ERMAP, ZNF165, PLD1, CPA6, PMFBP1, TYRP1, FAN1, KBTBD13, LY75-CD302, RP1, PUS3, PNKP, NDUFAF4, BSND, ABCG2, TNNI3K, C7, YARS1, FYCO1, MEN1, CENPE, SLC26A8, HEXB, NAGA, OBSL1, RPE65, SCO2, SCNN1B, PIBF1, CLTCL1, HPS1, ZNF107, FCGR3B, ASXL1, PDYN, SYNE1, GDF3, SPINK5, GYS2, ZMYND10, IL17RC, SLC26A1, KLK4, OAT, SDR9C7, EGF, UBXN11, ZNF423, SIL1, ALPK2, MTHFS, C19orf12, AUH, UGT1A8, SACK1H, TTPA, MMP19, COLQ, SPTA1, MICAL2, TBC1D4, TUBB1, PCNT, H4C5, TMC1, SCN9A, P3H2, PLOD3, PCCA, SLC25A24, LDB3, TGIF1, NEB, VWF, SLCO1B1, USP28, LAMA1, BRCA2, MEGF8, TOP3A, HYDIN, PRX, NPHP3, GCDH, SSTR5, GDNF, CPOX, TRPM4, OTUD7A, CHRNA2, VHL, B4GALT7, CRYBA4, SLC34A3, CYP4V2, KRT25, ANLN, MYH6, COQ8A, FCSK, HABP2, BBS12, RP1L1, PLEC, CILP, HLA-G, CC2D1A, GAA, GPR68, KIF26B, CALCR, IFT54, RECQL4, PRDM6, CFHR5, ODAM, DBH, CRB1, OCA2, PMM2, MCCC2, SERPINC1, TMPRSS15, UROD, ZMPSTE24, ASPN, RAX2, CTSC, NUP160, ADAM10, BFSP2, CHRNA4, ALS2, FREM2, CYP7B1, KDM6B, MIB1, GRM6, MS4A2, ZP1, SBF1, PCCB, ELMOD3, CEP290, MST1R, DHCR7, XBP1, PLCZ1, CFAP43, NEK8, AIPL1, C1S, CHRNE, SPG21, ANO3, COL7A1, RAPSN, ANGPTL3, AMPD1, CYP24A1, IFT27, APOE, PIGQ, PEX1, SLC22A4, PFKL, MYH8, TRIOBP, DSP, LEPR, ABCA3, ORC6, TBCK, COL4A2, ORC4, TGM5, SLC30A8, ATM, MFN2, HADHA, GYG1, BCKDHB, ASB10, MTFMT, TNC, NOBOX, CSF2RB, ZFHX3, NFKBIE, PDE11A, SDCCAG8, HINT1, DAG1, FOXE1, TET2, UVSSA, SF3B1, SZT2, BLM, AP4M1, PROKR2, PIGP, PCDH15, SLC17A9, ABCA12, USP44, ANO5, WDR11, TRPA1, MEFV, PLA2G6, MCM3AP, LIPE, ADGRV1, TLR1, PIGN, FKRP, IRAK3, ALK, CLCN2, GPR179, SLC34A1, ARSG, CHRND, PDE4DIP, TDRD10, FAT2, CHRNA3, SUSD2, DMGDH, BTD, MME, ENPEP, ZNF233, COL6A3, IMPG1, ALOXE3, GLE1, ABCC11, PINK1, LMBRD1, GNB4, IQCE, XDH, ADAMTS17, SCNN1A, ITGA8, MPL, FREM1, MLC1, DNMT3A, TP53, SLC11A1, SLC24A5, DIS3, DNA2, SRD5A3, FMO3, SMPD1, ARSA, ADK, PARK7, THPO, PAX4, KLF1, BCO1, GJB4, SLC6A20, ELAC2, ATP6V1B1, SLC39A5, CFAP70, EEF2, POMC, SEMA4D, ZNF721, GLDN, ANO6, CFI, DNAAF11, IFNAR1, MAN2B1, FUT1, TRPV3, TYR, HPGD, TLE6, AKR1C3, FAM186A, COLGALT1, CASQ1, POMT1, ZNF93, MEF2B, IL31RA, FAM161A, MYO7A, IGHMBP2, IDUA, GSDME, GUCY2C, MYMK, DHX38, FAM20A, NMNAT1, ZFYVE26, CSF3R, TNFRSF10B, FANCC, AVIL, KEAP1, ACE, TDRD9, CLPB, ESR2, KTN1, ABCB6, ADRB3, HSPB3, LPL, KIF1B, PTPRQ, MSH5, ATP2A1, PIGT, DNAH17, GFAP, ACSM3, ANKLE2, WDR72, SLC52A1, HOXA9, SSC5D, TREM2, CIMIP2A, TUBB3, SUN5, OSGEP, ROBO4, FBN2, TLR5, CEP164, WHR1, ALMS1, SEC23A, LRIG2, PKD1L1, CTSK, HPCA, MLH3, TNNT2, BRIP1, HNF1A, CCDC40, LZTR1, NLRP3, RORC, DNAH5, PCBD1, AGPAT2, APOC3, ECEL1, TXNRD2, MACC1, CASP10, RDH12, PMVK, CFAP44, PMS2, PRF1, COX15, CHIT1, ATP7B, KRT4, GNAT1, TCOF1, C2CD3, SLC3A1, LIPA, TMPRSS13, TTC7A, TBXA2R, HOXA11, ACY1, CHRNA1, ALPL, NR1H4, CPT1C, LRP2, CSMD3, TRIT1, TF, TGFBI, TENM4, APOA5, SELENON, DMPK, TMPRSS7, CLCNKA, VWA3B, EPX, ZNF471, CHRNA5, ABCC6, CERKL, SNX14, TCP11L2, DPYD, PEG3, PYGM, GAS2L2, PTGIS, B3GALNT1, FKBP14, FUCA1, ACO1, MEI1, APCS, AAGAB, CPS1, WRN, CD207, MMP3, ALDOB, FAH, NPC1L1, DBT, SYCP3, FAM111A, GBA2, CASP12, MTHFR, PDX1, A2ML1, NPC1, IMPG2, HAL, FZD4, NDUFAF6, NIPAL4, PON1, AQP2, RNASEH2A, OR4A16, BMPR1B, CPLANE1, SDHB, FANCA, HGF, PROP1, PPP1R15B, RECQL, GUF1, BRCA1, PCSK9, TECTA, LRRK2, NEK9, NOS3, PANK2, SI, NEK1, KCNQ4, STAG3, SAMD9, GCKR, PKLR, MC4R, TAS2R16, CPAMD8, TACR3, VSX1, SERPIND1, IFT57, TEK, HLCS, NSUN2, BRAT1, NHERF1, ERCC3, ALDH4A1, SLC28A1, EFHC1, ASAH1, ABCC2, SLC13A5, GMPPB, GRHPR, TMEM67, AFP, CNGB3, POLR3B, NOTCH3, PMPCA, SELP, MYB, CASQ2, GNPTAB, UBA5, DSG4, VPS13B, SACS, ACOX2, OLR1, ANXA11, TPP1, CRB2, LRP6, JAK2, ADCY1, PADI4, RRP36, CLN8, MYOC, TCL1A, AMBN, USP6, TMEM240, SETX, GIGYF2, TRPV4, USH2A, FUZ, FCRL4, ZNF626, NUP133, CENPF, PALB2, SURF1, PTK6, TICAM1, GFM1, ROS1, ROM1, KLKB1, ACP4, HRG, AHI1, ADCY10, SLC7A9, LBR, PLOD2, PIKFYVE, PHKG2, SERPINA1, ADA2, EXOSC2, CTNS, OPLAH, MARVELD2, VPS13D, OMA1, COX10, FBLN2, AURKC, CCR5, NPPA, WDR19, ODAD2, MMAA, SAMHD1, DIABLO, TBCE, TUB, ACADS, WNT10A, SEC31A, BRD4, RTTN, PNPO, STEAP3, DNAH11, ENO3, MTR, MFRP, ASS1, FAM135B, LYST, DIAPH3, NUP93, PYGL, TCHH, PTPN22, BCKDHA, PIGV, LARS2, PHKB, CERS3, METTL13, SPECC1, DPH1, CYP17A1, ACADVL, ASPM, KYNU, BUB1B, SERPINB8, TGM3, KLHL6, CILK1, PON2, ABCD4, ZNF687, KCNK18, MVD, FSCN2, TMPRSS3, INSL3, F5, SLC26A4, ANOS1, SPATA31E1, GINS1, LMF1, CRAT, MRPS7, SLC52A2, OTUD6B, IGLL5, ANKRD26, HGD, THBD, ACAD8, GALC, NAXD, ARAF, C6, TBX19, UNC80, CYP2R1, PCK2, SNCB, TMEM126A, ALG8, LILRB1, CNGA3, GSS, SCN10A, RNASEL, GDF6, CYP1B1, PER3, PNPLA6, UPB1, SARDH, APOC2, NDUFB3, PRIMPOL, PAH, DYNC2I2, PIGW, ALDH5A1, SERPINB7, MSX1, MYH3, TGDS, KCNE3, AEBP1, KDM5A, PKHD1L1, KPTN, FOXRED1, ALG6, MYO3A, TMEM94, GPD2, CDH17, SLC37A4, ALKBH8, ORC1, LRMDA, NSMCE2, AP4B1, SLC17A3, LPIN1, SLC10A2, SPG11, CLCN1, CD209, FIG4, OTOGL, RHO, OPN1SW, CACNB2, ERBB4, GNMT, MSRB3, MFSD8, RSPH1, KEL, RDH5, LPA, FTO, DYNC2H1, CYP2C9, MKS1, RPGRIP1, FLNB, ETFA, GGCX, POGZ, PIGO, GPSM2, WNK4, GFER, SLC22A5, HEPHL1, RAD54L, GREM2, PSKH2, IARS2, XRCC1, TRMU, OTOG, ARSB, SOX4, LRP8, CACNA2D4, CYP27A1, ELP1, NCAPD2, FGA, CDC6, DNAAF2, GNRHR, PTPRK, ABL2, USH1C, NDUFAF5, DHX16, DDX10, HTRA1, ETFDH, SIAE, TEX11, ZNF180, ACSL3, MOGS, CSPP1, CYP2C8, BCL2L12, CABP4, NGLY1, PCM1, SLC17A5, SLC26A2, NPHS2, CTH, DOK7, OSMR, GUCA1B, CCT5, RASA2, MMACHC, TRMT1, CANT1, LIG4, APOL4, ECHS1, NDUFV1, HRNR, NPHS1, POLR1C, PADI3, DUOX2, EVC2, ECM1, PRSS56, AK7, DHTKD1, RARS2, TUBGCP6, NAGLU, ZNF14, KANK1, MMP21, GJB2, SKIC2, ZNF429, DNAI2, LOXHD1, TTC21A, SLC4A1, FGG, CNKSR1, RNF213, PIEZO1, CDAN1, ABCA5, DPYS, TSPYL1, LSS, ELP2, TUBGCP4, TBXAS1, XIRP2, PCSK1, PDE6B, CASP14, DNAH1, SPG7, C9, LDLR, ATG16L1, SHPK, TSHR, IRAK4, PROM1, AMHR2, IFT80, COASY, AGRN, TRIP4, PANX1, PRSS12, CNTRL, FAT1, RET, ERCC4, LCTL, SRGAP1, CEP55, PEX7, MOCOS, DDB2, WASHC5, ADSS1, TLR2, GCNT2, SEPSECS, SP110, NUP107, RAD51, ABCG8, NR3C2, GLRA1, KCNT1, SLC24A1, KRT74, PPP2R1B, FBXL4, MDN1, F2, COL4A4, STRA6, DNMBP, CNBD1, BMP15, NME8, CFAP298, TTC19, MIA2, SLC9A9, WDR81, FGD4, MC1R, BCS1L, PITX2, PTGDR, PLEKHG2, GLB1, RORA, IFT74, SLC36A2, IL12RB1, SLC24A4, ZBTB42, PCARE, NCKIPSD, LAMA2, ECE1, PEX6, TRIM36, CUL7, PHOX2B, G6PC1, SLCO2A1, AGBL1, SLC45A2, ADAMTS13, SLC2A9, TBX6, MYH14, COL10A1, ITGA2B, HFM1, ABCC8, AMACR, MMAB, SEC23B, POC1B, ATP6V0A4, NLRP5, MAPT, CFAP410, PDCD2L, TEX14, PIGG, SUMO4, IGF2, MSH2, SCN5A, MPO, USP45, POP1, PKHD1, NDUFS1, ECT2L, KLHL10, HLA-C, CFAP251, BARD1, HOXC12, DCHS1, RPGRIP1L, GUCY2D, DST, CFAP65, RAD50, POMGNT1, AHSG, CORIN, TYK2, HAX1, JAK1, CNTN2, EARS2, AARS2, TRMT10C, ZNF469, BCHE, ACAT1, EXTL3, NT5E, POLR3A, AFG2A, C8A, IFT140, GALNS, TMEM126B, LIPH, DNASE1, TTC21B, CACNA1S, SYNE2, SLC38A8, BBS1, CFTR, IFT172, MS4A1, SGCA, ALDH18A1, SYNE4, TRPM1, NR0B2, GDAP1, RTN4R, RAD54B, ADGRE2, AAAS, IRX5, HOGA1, LRPAP1, FLAD1, NLRC4, PRKN, RIMS1, CTC1, ALG1, KRT9, KREMEN1, PPIP5K2, CBS, EIF2B2, CC2D2A, DGUOK, WWOX, COL17A1, AIRE, ASPA, PEPD, NLRP12, FLG, CYP3A5, TBCD, COX6A2, SLC26A3, LTBP2, TRNT1, LIPT1, SEPTIN12, ADGRG1, PHYH, WFS1, AR, MIPEP, CHI3L1, GJB3, CIITA, PRSS50, SLC25A26, ACSF3, AASS, EMC1, DNAH9, OTOF, PLCD1, AGL, PARS2, SLCO1B3, TCTN3, NPFFR2, VARS2, SKIC3, ITGB6, EYS, PGM1, KNTC1, ABCG5, IYD, MASP2, TPO, CLN3, COL18A1, SH2B3, GABBR2, MMUT, C5, PHYKPL, NOD2, VPS13A, KIF22, POR, MYOCD, VIPAS39, ZNF234, TYMP, SETD2, TGM6, MAD1L1, SLC44A3, BEST1, TNFRSF13B

Column: 13073_2023_1252_MOESM1_ESM.xlsx-Table_S2-Unnamed_1
Genes (1211): AGL, MMAA, GLDN, SLC28A1, SECISBP2, ATG16L1, PON2, GUF1, IL17RC, TYMP, FANCC, CPA6, KBTBD13, MCCC1, FAM186A, IRF7, TTC21B, TCP11L2, SLC38A8, GUCA1B, SDCCAG8, SERPINB8, ITGA2B, KANK1, PDGFRL, ZP1, ACSL3, SUN5, PUS3, RARS1, CHRND, TMPRSS15, NUP93, HYOU1, CSMD3, HOGA1, ABCA12, MMUT, SZT2, CARD14, TEX11, PRSS56, ALKBH8, NLRP3, ADAMTS13, NUP160, BFSP2, SPTA1, MCM3AP, EHHADH, POMC, ASPA, ZNF814, MUTYH, KCNT1, PROP1, LILRB1, IGLL5, KEAP1, SLC52A1, PEG3, WDR19, COLGALT1, HOXA11, AUH, WDR36, TTPA, VPS13B, LDLR, GHRHR, VIPAS39, ZFHX3, F5, KIF1B, UVSSA, RDH12, CRB2, SKIC3, SEMA4D, MEF2A, FYCO1, DOCK6, WWOX, NOTCH3, DNMT3A, UNC80, POC1B, MYO3A, PLOD3, SARDH, SUSD2, SERPINB7, TRIT1, PIKFYVE, MSX1, AASS, ASPM, MCCC2, CORIN, SUGCT, TSHR, TNFRSF10B, HGF, GAA, CCDC8, MYOC, TCHH, PTPRQ, MVK, LARS2, KLK4, BCKDHB, MST1R, TLR2, DNAH5, UBXN11, HABP2, TMEM67, DDX41, NEK1, SLC25A24, KPTN, ABCA7, MAPT, PEX7, OSMR, EXTL3, HPS1, BBS2, NCKIPSD, UGT1A8, ACAD8, MPL, BRCA1, CPS1, SH3TC2, ORC4, VARS2, AFG2A, SYCP3, MS4A2, ABCG2, TLR5, PROZ, RNASEL, ALDH5A1, CUBN, RIMS1, SEPTIN12, CHRNG, SETD2, IARS2, SCN10A, EEF2, APOB, DST, ODAM, TDRD10, BRCA2, PSKH2, BBS1, PCDH15, SLC6A4, PYGM, PRF1, BCL2L12, TBXAS1, PIGP, AQP2, ADSS1, ALG1, TNFRSF13B, OCA2, FGG, ANOS1, GJB3, INSL3, FUT1, USP44, GYS2, BBS12, FBXL4, SCN11A, TELO2, CD36, HAL, ATP6V0A4, HFM1, KCNE3, GUCY2C, HEXB, GNAT1, CRAT, CUL7, DHCR7, RPE65, METTL13, PROM1, METTL23, CDC6, XRCC1, IL31RA, C5, MEGF8, NIPAL4, ZNF471, ETFA, CDK10, SHPK, PTGDR, AHSG, MYO15A, ITGA8, MMACHC, IFT57, ZNF423, LRIG2, FANCM, PFKL, MYH14, TMEM240, ENPEP, GLB1, SLCO2A1, B3GALNT1, MLC1, KEL, FAM135B, PIGQ, PIGO, AHI1, ZNF93, NR1H4, OPN1SW, GJB4, SGCA, BLK, NAXD, GFM1, BLM, ETFDH, SPAG1, GRHPR, TLE6, RTTN, TNNT2, SSC5D, UMOD, MSH5, MOGS, CACNB2, RP1, ORC6, ABCC11, ACE, KRT9, NAGA, FAH, GIGYF2, TENM4, UPB1, ADCY1, FUT2, MME, RAX2, SLCO1B1, DNAI2, CPAMD8, CBLB, MTHFR, TRPV4, GCNT2, TPH2, ACP4, EYS, PKLR, SLC22A5, USH1C, CHRNE, C8B, XBP1, KTN1, PTPRK, APOA5, ACSM3, DNAH17, ECHS1, CYP3A5, MMP1, DHX16, UGT1A1, NOS3, GNPTAB, BRIP1, SLC12A3, ITGB6, EIF2B2, SLC10A2, NFKBIE, HEXA, TGM1, MASP2, SNX14, SOX4, ACO1, WFS1, ANKLE2, SPECC1, GJB2, MOCOS, CR2, COQ8A, ALG6, TGM5, IVD, SNCB, PIGN, MVD, MDN1, CDAN1, A2ML1, KLHL6, CAPN3, GDAP1, KCNQ4, GNE, BBS10, TMPRSS6, PCBD1, POMGNT1, SMPD1, NDUFAF4, TPP1, LIFR, POLR3A, LOXHD1, RTN4R, NSUN2, DUOX2, KISS1R, MAK, STRA6, MEI1, ZBTB42, PNPLA6, AIPL1, DYNC2I2, TMEM94, AAAS, SERPINA1, CTC1, JAK1, NDUFAF5, ASXL1, BCO1, SLC26A3, TRIOBP, SLC26A4, TRMT1, SLC13A5, SERPINC1, LIPE, SPG7, OTOF, ADGRG1, MMP3, TICAM1, DOK7, IL11RA, TRPM4, APTX, TRIP4, RIGI, TBXA2R, FKRP, TAS2R16, XRCC4, COLQ, ALPK3, PKHD1L1, SLC37A4, VWF, LAMA3, CCT5, GDF3, NDUFS1, CNGA1, LPL, PRIMPOL, HFE, DNAH9, SDR9C7, PDE4DIP, CNTRL, NR5A1, ZNF180, POLQ, ETV4, CHRNA3, HTRA1, IFT172, DPYD, GFAP, EARS2, LIPH, PKD1L1, RPGRIP1, SEPSECS, GPSM2, SLC52A2, KRT25, PLD1, GALNS, C8A, MKS1, IGF2, ACAT1, PRX, PPP2R1B, DSG4, SAMD9, PIGV, PPA2, SLC6A5, CTH, KLKB1, IMPG1, PLCD1, IL12RB1, C1S, GMPPB, NR0B2, FAM161A, ARAF, EXOSC2, ZMYND10, PTK6, SELP, PCDHA3, NPHS2, TBX6, IFT140, CFAP43, SLC3A1, ROBO4, GFER, ERBB4, CETP, ABCA5, SI, LEPR, CFAP251, CPAP, POLG, C2CD3, SBF1, CNBD1, FOXE1, MC1R, TTC19, TECTA, SRD5A3, PDE11A, LIPT1, LRP2, FAM20A, APOE, IFT54, AP4B1, ISX, CYP27A1, FAM111A, SCNN1A, TMEM126B, EMC1, TMPRSS7, LAMA1, MCM8, DSC3, SACK1H, ASAH1, PTGIS, MEN1, FREM2, UGT2B17, UROD, SLC45A2, PRSS12, TUBGCP4, ANKRD30A, FIG4, SERPINA3, CILP, DYNC2H1, PLEKHG2, EFHC1, ROS1, LRPAP1, DPYS, ITGA7, IL12B, CNKSR1, PKHD1, MS4A1, WDR35, PHKB, PPP1R15B, ADK, ABL2, MSRB3, SLC26A8, NTRK1, PLCG1, HEPHL1, DMPK, CYP1B1, CHRNA5, ATP6V1B1, PCM1, ECE1, GINS1, FGD4, CABP4, ASPN, CRYBA4, ECM1, TRPV3, PGAP2, OLR1, TBCD, RNASEH2A, KLHL10, PCNT, CCDC40, TNNI3K, DARS2, MPZL2, PER3, GREM2, AMPD3, ALG8, DGUOK, SLC29A3, ANLN, MACC1, MIPEP, FLG2, RARS2, CYP2C8, GDF6, TET2, CC2D1A, ALPL, PARS2, PCSK9, MARS1, CEP55, NEK9, IFT27, NDUFAF6, CHRNA4, TMPRSS3, GAMT, KIF26B, ACD, OTUD6B, IRAK3, SLC44A3, FANCA, RGL3, MFSD8, OBSL1, NT5E, ALB, TRMU, WDR11, GCDH, ODAD2, FDXR, SIAE, MYOCD, CTSC, RET, PCCB, STEAP3, TBC1D4, ALK, SCNN1B, KLF1, SLC9A7, HAX1, COL7A1, INVS, FFAR4, DIABLO, GGCX, PADI3, ESR2, THOC6, KDM6B, CCR5, UBA5, SLC34A3, GPR68, ELP1, RORC, DDX10, IMPG2, DNAAF2, MSH3, ZNF469, HMGCS2, AAGAB, ARSA, HPGD, SCN9A, LZTR1, ALMS1, LPIN1, SLC39A5, SEC23B, TCTN3, SLC25A26, SLC34A1, TBX19, ELP2, CTNS, BCS1L, SLC36A2, LIG4, BCKDHA, SGSH, PTPRB, IFNAR1, DBH, NPPA, HNF1A, BCHE, SP110, POLR1C, NSMCE2, USP6, IRX5, HLA-G, AMBN, SLC6A20, WRN, ALDH4A1, SLC17A3, SPG11, ECEL1, LBR, GPD2, TWNK, NHERF1, CSPP1, KRT2, BMPR1B, ADRB3, MYH8, NUP133, ADAMTS17, NUP107, TP53, CYP17A1, OSGEP, FBLN2, PEPD, HPCA, ELAC2, PANX1, VHL, FAN1, HGD, ABCD4, TDRD9, CFAP53, AVIL, APOL4, YARS1, MTFMT, CIMIP2A, ZNF165, PINK1, LYST, TGM6, FZD4, ABCG8, AGPAT2, MYH6, SLC9A9, ADCY10, CBS, WNK4, CLCNKA, COL4A4, CFTR, PEX1, BEST1, MPO, POGZ, MYH3, TTC7A, THBD, COL10A1, SLC7A9, TMPRSS13, ACADM, ZNF644, COX6A2, ANO3, COL4A2, SAMHD1, CFHR5, TGDS, CASQ2, ZNF626, RDH5, RHO, OAT, ANXA11, CFAP65, MYMK, MAP3K1, CC2D2A, PRDM6, GRM6, CLCN2, PAX4, CPOX, AKR1C3, FLG, HLA-C, ZFYVE26, CASQ1, FBN2, DAG1, APCS, POLH, RNF213, FMO3, ZNF107, MEFV, C19orf12, GLE1, TEX15, NDUFB3, SYNE1, PMS2, VPS13D, FKBP14, POLR3B, TLR1, PLOD2, KIAA0586, PEX6, GYG1, BRAT1, FLAD1, PADI4, LRMDA, AR, USP45, BTD, LCTL, PCSK1, LIMA1, CEP164, NEK8, DCHS1, WDR72, C9, DSP, CHI3L1, TF, ANO6, CD207, ABCG5, KIF22, TRIM36, ABCA1, CHRNA1, IFT80, CFAP70, USP28, DNAAF11, ARSB, RORA, DDB2, NPC1L1, TACR3, ADGRV1, CFAP44, SLC22A4, CILK1, MARVELD2, AFP, SLC30A8, HRNR, ZNF234, DNAH1, PHOX2B, HSPB3, NR3C2, FTO, RAD50, FTCD, NBAS, CNGA3, RECQL, ATP7B, AIRE, PHYH, HOXC12, ADGRE2, ASL, CRB1, DIS3, PYCR1, SLC2A9, ADAMTSL4, GDNF, COL6A3, NPC1, IRAK4, CLPB, MTR, ACOX2, SLC22A12, GSDME, FCSK, CPT1C, PIGG, ZNF721, GNMT, ERCC3, EPX, SLC24A4, NLRC4, CHIT1, DNAH11, NPFFR2, NLRP7, AARS2, SF3B1, SLC17A9, F7, RYR1, RSPH1, MAD1L1, KREMEN1, MTHFS, BRD4, GPNMB, CSF3R, RPGRIP1L, ENO3, ASS1, PMM2, SYNE2, ABCC6, CLTCL1, CNGB3, MTNR1B, SLC5A2, HYDIN, PMPCA, NGLY1, PTCH2, PIBF1, CNTN2, ACADS, TSPEAR, DPH1, CPLANE1, TCOF1, ACADVL, TUBB1, IL36RN, TCL1A, DNMBP, SKIC2, IDUA, AURKC, LRP6, SEC31A, HINT1, CYP2R1, CEP290, OTOGL, TTI2, KATNIP, PCK2, STAG3, TGFBI, CCDC73, ATP2A1, DYSF, RAD54L, TGM3, ABCC2, PCCA, P3H2, NME8, PHYKPL, OR4A16, AMPD1, CYP4V2, ARSG, CFAP298, TREM2, HADHA, CENPF, TRMT10C, SPR, EVC2, MRPS7, KMT2D, SLC24A5, AGXT, JAK2, SSTR5, ZNF429, NPHP3, EIF2B5, SLC11A1, SRGAP1, PANK2, ATM, BARD1, EGF, TUBGCP6, LSS, POR, TGIF1, DHX38, POP1, ADSL, PRKN, SLC6A19, CALCR, LARS1, HERC1, LRP8, HNMT, CIITA, ANGPTL4, USH2A, KCNK18, MIB1, TYK2, CYP2C9, CHRNA2, HOXA9, NEB, RAG1, POMT1, EPB42, NEU1, KDM5A, F11, IYD, GNRHR, CTSK, SURF1, ACSF3, ALS2, GALC, MAN2B1, LAMA2, TMEM126A, VPS13A, HMCN1, PLCZ1, ZNF142, OTUD7A, LMBRD1, CYP24A1, C6, FREM1, UROC1, NMNAT1, APOC3, TEK, PNKP, ABCC8, ZNF233, MARS2, MMP19, ACY1, PTPN22, PARK7, DHODH, BUB1B, ROM1, SLC24A1, CERKL, DBT, BMP15, PYGL, ERCC2, COLEC11, KRT74, RAPSN, SLC26A2, KL, AGRN, FLNB, MPDZ, TSPYL1, SETX, CERS3, NAGLU, IFT74, DIAPH3, FAT2, TRPM1, SELENON, NCAPD2, OMD, LMF1, SPTB, MSH2, IFIH1, ALPK2, OTOG, IGHMBP2, FCGR3B, ZNF14, TBCK, CPT2, CEP152, CYP7B1, COX15, DHTKD1, ANGPTL3, HBB, TYRP1, HRG, CACNA2D4, KRT4, ANO5, MAP3K13, ADA2, PALLD, PTPN13, ALDOB, CLN8, NOD2, PDE6B, OMA1, TRNT1, SLC4A1, COX10, SLC26A1, CDH17, SLC17A5, FSCN2, MC4R, COL4A3, CAPN5, THPO, VWA3B, SERPIND1, PON1, ALOXE3, MYO7A, DUSP6, GCKR, NLRP12, NDUFV1, LIPA, PGM1, KNTC1, TOP3A, RASA2, EPHX2, WHR1, IQCE, SAR1B, RAD51, ANKRD26, SEC23A, NLRP5, LTBP2, APOC2, ZNF687, LAMB3, BSND, PIGC, RRP36, FUZ, SIL1, MMP21, XIRP2, ZNF620, FGA, PNPO, PHKG2, ERMAP, SLCO1B3, GBA2, TUB, DMGDH, CD209, ABCA4, PCARE, TTC21A, CFI, PIGT, MYB, GABBR2, TPO, PLEC, CFAP410, TRPA1, AK7, SDHB, SACS, NPHS1, ADAM10, CACNA1S, CENPE, PLA2G6, ERCC4, AEBP1, AMACR, CANT1, CDH15, COL17A1, SH2B3, C7, SUMO4, FUCA1, RECQL4, SYNE4, TNC, PITX2, ASB10, AP4M1, GLRA1, GUCY2D, AMHR2, PAH, CSF2RB, PALB2, PDCD2L, PDYN, WDR81, PMVK, PROKR2, HLCS, WNT10A, LDB3, TXNRD2, ECT2L, MMAB, XDH, MLH3, DNASE1, SPATA31E1, VPS13C, CLCN1, RP1L1, TEX14, ABCA3, SPINK5, ZMPSTE24, FAM111B, COL18A1, SCN5A, ELMOD3, TG, MFN2, FCRL4, LRRK2, FOXRED1, DNA2, ABCB6, SPG21, PAPSS2, PMFBP1, VSX1, OPLAH, B4GALT7, MFRP, RAD54B, GSS, ALDH18A1, COASY, KYNU, TMC1, PDX1, TMEM63A, LCP1, CASP14, F2, WASHC5, GNB4, CASP10, PPIP5K2, FAT1, KRT75, G6PC1, CLN3, NOBOX, PIEZO1, LY75-CD302, TYR, LPA, ORC1
